Paper: PMC9768794
Gene lists read by software from the paper's tables and supplementary files (Rummagene). Names were converted to human gene symbols, whatever the organism studied; row order is not kept.

Column: 41573_2022_Article_612.nxml--ALS_locus_number
Caption: The explosion in genetic characterization of ALS (Table **1**)  Genes identified as causative in or increasing the risk of ALSSOD1ALS2SETXSPG11FUSVAPBANGTARDBPFIG4OPTNATXN2VCPUBQLN2SIGMAR1CHMP2BPFN1ERBB4hnRNPA1MATR3TUBA4AANXA11NEK1KIF5AGLT8D1TIA1C21orf2DNAJC7LGALSLKANK1CAV1SPTLC1ACSL5ELP3DCTN1PARK9C9orf72CHCHD10SQSTM1TBK1CCNF
Genes (20): ALS2 ANG ANXA11 CHMP2B FIG4 FUS HNRNPA1 KIF5A MATR3 NEK1 OPTN PFN1 SETX SIGMAR1 SOD1 SPG11 TARDBP TUBA4A UBQLN2 VAPB

Column: 41573_2022_Article_612.nxml--Gene
Genes (39): ACSL5 ALS2 ANG ANXA11 ATP13A2 ATXN2 C9orf72 CAV1 CCNF CFAP410 CHCHD10 CHMP2B DCTN1 DNAJC7 ELP3 ERBB4 FIG4 FUS GLT8D1 KANK1 KIF5A LGALSL MATR3 NEK1 OPTN PFN1 SETX SIGMAR1 SOD1 SPG11 SPTLC1 SQSTM1 TARDBP TBK1 TIA1 TUBA4A UBQLN2 VAPB VCP
